Paper: PMC8100305
Source: Rummagene, which extracts columns of genes from supplementary tables. Genes are given as human symbols even where the study used another organism, and not in the table's order.

Column: 41467_2021_22754_MOESM4_ESM.xlsx-Fig_7-Unnamed_1
Genes (7): SMAD5 RUNX2 SMAD1 SMAD2 BMP2 SATB2 CXCL12
